Source: Rummagene, which extracts columns of genes from supplementary tables. Genes are given as human symbols even where the study used another organism, and not in the table's order.

Genes (13): ALCAM, ANPEP, CD14, CD34, CD44, ERBB2, MCAM, MME, NGFR, NT5E, PROM1, PTPRC, THY1
Column: 1471-2474-14-223.nxml--Unnamed_0
Caption: surface markers allowed distinction into clearly “positive”, clearly “negative” and intermediate MSC markers (Table **1**)  Surface marker distribution on human bone marrow derived mesenchymal stromal cells in four different culture conditionsCD10CD13CD14CD34CD44CD45CD49CD73CD90CD105CD133CD140bCD146CD166CD271CD340STRO-1HLA-ABC

Paper: PMC3734101
